Paper: PMC6109062
Source: Rummagene, which extracts columns of genes from supplementary tables. Genes are given as human symbols even where the study used another organism, and not in the table's order.

Column: 41467_2018_5646_MOESM6_ESM.xlsx-Supplementary_Data_4-Supplementary_Data_4_MS_Support_for_lysine_methylation_sites_detected_in_HAP-1_WT_and_METTL13_KO_cells_Related_to_Fig_5A
Caption: lysine methylation events comprising 39 mono-methyl, 80 di-methyl, and 13 tri-methyl sites (Supplementary Data **4**)  Supplementary Data 4
Genes (87): SLC17A3, TENT4B, EEF1A1, DYNC1H1, PCDHA6, FERMT3, SNX25, MAP4, HSPB1, MYH9, EXOSC7, EEF2, KIN, HNRNPH3, CALR, H3-3A, F13A1, RBM22, CALM1, TMSB4X, SLC25A6, KIF27, SART3, ZFR, LMAN1, CCT7, CFAP97, XRN2, SYAP1, H2BC26, GRB2, ANP32A, SLC25A13, SORL1, YLPM1, ZC3HAV1L, FNDC3B, STUB1, EHMT1, MRPS9, IREB2, GPS2, H1-6, HINT3, TLR6, FAM114A2, DYNC2LI1, DDX27, VEZT, SETDB1, NDRG2, CCDC158, TTBK2, LARP4B, FEZ2, APOB, RPL5, TRIM28, HSPA5, FAH, UBN2, ARAP2, U2AF1, MEF2A, EFCAB12, TMEM87A, CLTC, RAVER1, ZNF326, MYH8, KIF2C, HCFC1, ENO1, RGN, LCA5, DNAH12, H4C1, ACAT2, ACTN1, SPDL1, A2M, TAF15, ARHGEF12, EEF1A2, TOGARAM1, WIZ, YBX1

Column: 41467_2018_5646_MOESM4_ESM.xlsx-Supplementary_Data_2-Unnamed_2
Caption: MT13-C and [3H]-AdoMet, whereafter methylation was visualized by fluorography. The sequence of eEF1A (positions **2**)  Supplementary Data 2
Genes (49): HIRIP3, CDK15, DGKA, LDAF1, HMGB4, MYO15A, CASKIN1, DDX46, SGO1, TRAP1, METTL24, ASB16, TSPAN12, ADAP1, OR2M3, OR5L2, TCEA3, SLC22A10, CA3, DCLK3, UQCRQ, SCIN, HLA-DMA, TUBG1, ZKSCAN3, IFI27L1, CBFA2T2, SLC22A7, CASKIN2, EEF1A1, GUCA1B, SOWAHB, HEATR9, GEMIN5, ZKSCAN4, VAT1L, PABIR1, PDZRN3, PJA1, FAM178B, CNOT6, ANKS1A, RGS9BP, CCNE1, SYTL3, WDR1, CAMK1D, OR5L1, PABIR3

Column: 41467_2018_5646_MOESM8_ESM.xlsx-Supplementary_Data_6-Supplementary_Data_6_Summary_of_eEF1A-5KR_interactome_data_Related_to_Supplementary_Fig_14; 41467_2018_5646_MOESM7_ESM.xlsx-Supplementary_Data_5-Supplementary_Data_5_Summary_of_eEF1A_WT_interactome_data_Related_to_Supplementary_Fig_14
Caption: WT eEF1A and corresponding methylation-deficient mutant, carrying lysine-to-arginine mutations of the well-established methylation sites (Lys3**6**)  Supplementary Data 6
Genes (776): TARS1, ZC3H15, LARP1, GOLGA3, CARM1, CALD1, C8orf33, PKM, SNRPD2, RPS16, TBCB, CNP, CORO1C, WDR82, RPL31, GPI, MTREX, FLII, CAPRIN1, DHX30, TMPO, PPP1R10, RUVBL2, HSP90AA1, LSM14A, GCN1, TRIP6, PDIA4, WARS1, PFKP, PHF5A, SCYL2, NAA10, EIF4B, HNRNPA0, TUBB4B, STIP1, PPP2R1A, EIF3F, SLAIN2, RPL10, SRSF5, ILF2, DHX9, GNL3, LIG3, CTPS1, ILF3, CFL1, SGPL1, PFDN1, HINT1, MAGED2, CHTOP, RPL7A, GRWD1, LBR, TRIM21, TRAP1, MRPS6, TSLIG3B, CCAR1, PABPC1, HSPA4L, SRSF3, SNRPE, MIF, RPL10A, SPTBN1, RPS4X, RUVBL1, YWHAH, CMBL, HSPA4, GALK1, SF3A3, ZC3H4, PDIA6, PURA, EWSR1, MTPN, ROCK1, RPS15, DHX29, STAU1, HCFC1, ATP5F1C, EIF3M, TRIM28, RBM27, CCDC88C, FARSB, STK38L, PRMT5, ACTR2, RPL21, FUS, MRPS35, GTF2I, RPS24, HSPA8, EIF3G, GTSE1, ZNF622, MAPRE1, PDCD5, SND1, FUBP3, RPL26, MCM3, RPS18, IRS4, PRPF19, G3BP2, EXOSC5, LRRC41, RPS2, PTCD3, METTL1, FXR1, PPIA, HNRNPD, RPL23A, RCN2, SLC25A11, FHL3, ATP5MG, PPP2R2A, MRPS34, ACOT7, PSMD11, SNAPIN, RANBP1, TIMM50, MYO6, PLRG1, ASCC2, LUC7L3, ZNF598, PARP1, EIF3D, HIGD1A, MDH1, NSRP1, KTN1, IGF2BP1, RACK1, MTHFD1L, ANKHD1, USP5, RPLP1, TPP2, SNW1, SF1, ASCC3, NUDC, SPTAN1, MCM7, POP1, HSPA14, SUGT1, RBM10, YWHAE, RPL23, ATP5F1B, DDX5, SDHB, JPT1, PSMD3, RPL35, BCLAF1, RPL5, CAPZA1, PRRC2A, SRSF9, LUC7L2, EXOSC1, SNRPD3, DSTN, DOCK4, DIMT1, LUC7L, DNAJC19, HSPD1, IQGAP1, YWHAB, STK38, RARS1, ARHGEF2, TFIP11, MAP7D1, MAP1B, DHX15, RPL38, ARHGDIA, RPS9, RRP12, EEF1B2, RIOK1, SF3B2, BYSL, TUBB, IGF2BP2, SRPK1, FMR1, CLNS1A, UQCRQ, MYL6, PABPC4, PA2G4, RPS8, LDHB, MRTO4, HNRNPM, HNRNPDL, HUWE1, RPL30, GTPBP1, STUB1, VARS1, PNO1, IK, RPS25, LDHA, PSMC5, NEMF, EIF3L, RBM14, CNBP, DHX36, RPL29, EIF2S1, PTMA, E2F7, PSMC2, RPS27A, HNRNPF, UCHL1, RTCB, RPS29, RPS11, TALDO1, KRT2, FASN, MRPS23, SEC61G, SMNDC1, MTDH, PRKAR1A, SLC25A3, PDLIM1, CKAP5, EEF1D, CSNK1A1, CSDE1, ACLY, RFC5, TTLL12, TAGLN2, TSLIG3A, CSE1L, UBA2, DDX24, COPRS, SRP14, SART3, PBDC1, CHERP, CKAP2, CCNB1, PABPN1, VDAC1, HMGCS1, SF3B6, RAB5C, RPS20, RPL6, NOP14, DCTN2, U2AF2, USP39, FAM120A, ATAD3B, GTF2F1, RPL9, TBCA, SLC25A5, PCNA, SMCHD1, NOC4L, PRKRA, KCTD5, KCTD2, MYO1C, ACAT1, TSR1, APRT, SRSF1, EEF1A2, NOP2, FBL, H4C1, EEF1G, RPL22, GPATCH1, ERH, VIM, RPS21, CARS1, SLC25A13, CCT5, PGRMC1, UBA1, RECQL, EIF3A, CDK1, XRCC5, HNRNPH1, TUBB2B, DCTN3, ARHGEF10, ARGLU1, ATP5F1A, SLC16A1, CPSF7, MRPS33, TRMT1L, PTBP1, PCBP2, C1QBP, ALDOA, RPL13A, MAT2B, RBM39, EIF3B, PSMD4, HSPA9, SRSF6, CBX3, KIF11, PDCD2L, PAXBP1, CACYBP, CAPZB, PFN1, TFAM, NSUN2, RPS19, ALDH18A1, ARL6IP4, RPL24, HNRNPR, DDX47, ATXN2L, BABAM1, TOMM5, SRRM1, TAB3, GART, COPA, RRP1B, SF3B3, CSTB, RPS28, CAD, LARP4, AIFM1, TRMT1, ELMO2, CIRBP, UBTF, PSMC6, CSRP2, ELAVL1, SERPINH1, FXR2, NONO, RPAP3, ATAD3A, MRPS26, SART1, DNAJC2, PRDX2, SRRM2, MSH2, PUF60, RNASEH2C, CDKN2AIP, MRPS18B, DDX20, PGAM5, NTPCR, RBM42, BOLA2, THOC2, EBNA1BP2, LIN28B, RPL27A, LRPPRC, TCP1, EIF4G3, CANX, SRPRA, NUCLEOLIN, HDLBP, KCTD17, JAK1, GATAD2B, FKBP4, NELFE, FARSA, RAN, RPL28, TPM4, FLNA, RPSA, DPM1, HNRNPK, YTHDC2, PHB2, DDX41, CPSF6, PYCR3, OTUD4, PRKDC, RPLP2, SHMT2, DDX39B, PRPF4, MAP1S, SERBP1, VDAC2, GSTO1, SRRT, RPL32, MRPS22, RPL18A, PRDX6, ACTB, SNRPD1, ATP1A1, EIF4A1, NUFIP2, RPL7, USP10, CMAS, EIF3K, RBM3, NUDT21, G3BP1, PPM1G, DDX54, ALYREF, SNRPF, SSB, ZC3HAV1, ATP5MK, PIN1, ACTG1, TRMT6, EIF2S2, RNPS1, SLAIN1, SNRNP200, ABCF2, TCEA1, MYH9, DARS1, HNRNPC, THRAP3, PPM1B, SRPK2, HDGF, PRP4K, RBBP7, TAB1, YWHAZ, EIF3H, BUB3, CHLSN, KPNB1, RPL3, DRG1, LSM12, HNRNPL, EPB41L3, H1-4, NSUN5, SEC61B, NACA, SUB1, MARCKSL1, EIF2AK2, KHDRBS1, SYNCRIP, RPL27, ATXN2, RPN1, GIGYF2, UPF1, CALM1, PFKFB3, NASP, PPA1, CCT7, RBM34, CEP170, NOB1, SMC1A, CCT8, CLASP2, CCT2, NAP1L1, BRIX1, ALKBH5, PSMC4, PHF6, CAND1, CD2AP, PRPF3, SMN1, EPRS1, CDC5L, EXOSC10, PRRC2C, MTHFD1, NPM1, RPL18, EIF2B4, SMC4, LRRC59, OAT, RPS27L, RBM8A, RPL15, IGF2BP3, RFC3, COX6C, CHCHD1, PSMD2, HDAC1, POLRMT, EXOSC4, SUPT16H, IVNS1ABP, HNRNPU, H1-2, MRPL11, RFC4, RRBP1, DDX17, U2AF1, RPS14, CCT3, HNRNPA2B1, RCC2, DDX56, SFPQ, TUBA1C, CDK4, EXOSC3, ATP5MF-PTCD1, DYNC1I2, PSIP1, KPNA2, LARS1, SRSF11, EEF2, XRCC6, RPS13, PPP1CA, ATIC, CBR1, RFC1, PRRC2B, TAB2, PRPF6, BCAS2, EIF3I, EXOSC6, TRMT112, DUT, PDIA3, RCL1, RPL8, GTPBP4, PRPF8, LTV1, SSRP1, ATP5PO, ANKFY1, PRMT1, AIMP1, DYNC1H1, IARS1, DDX21, RANGAP1, HSD17B10, HNRNPAB, PSMA4, CAMSAP3, BMS1, PAICS, YWHAQ, TRA2B, HADHA, SMC2, STOML2, EIF4A3, EIF4G1, RPL19, MAP4, RPL12, CCT6A, POLDIP3, HMGA1, NT5C2, RFC2, KIF5B, EIF3E, RPS12, NCBP2AS2, MRPS28, HNRNPA3, YPEL5, RPS3, ANP32A, SLC4A1AP, ZPR1, PCMT1, TMSB10, RPS3A, MDH2, PFAS, TUFM, SPINDOC, SF3A2, RNASEH2A, LARP4B, GANAB, TECR, MATR3, MOV10, SARS2, HSP90AB1, TBL2, KHSRP, TRIM25, MRPL14, IMPDH2, SRP9, LRRC47, GTF3C5, SRPRB, SLIRP, SDHA, ARPC1B, RPS15A, YBX1, SF3A1, CCDC88A, SNRNP70, SMC3, MAT2A, CEBPZOS, RPL11, GDI2, RBM17, CLTC, PHGDH, DNMT1, XRN2, PSMC3, NCBP1, AHCY, MAPK3, KARS1, PDCD4, SNRNP27, MAP3K7, PGK1, WDR77, MTA1, PRDX1, RPS6, ACTR1A, CCDC124, ZC3H11A, GNL2, CHTF8, SF3B1, CKAP4, PRPF31, DOCK7, ENO1, MRPS31, YBX3, PFKFB2, PNN, TKT, RPS5, MOB2, RPL35A, TOP1, HTATSF1, ESD, RPL13, VCP, EFTUD2, U2SURP, EIF2A, STMN1, SNRPA1, ABCF1, GAPDH, RPL37A, PYM1, RTRAF, SMU1, TRA2A, RPS7, STRAP, CKB, MCTS1, OGT, CCAR2, DDX1, CCT4, H1-10, SRSF7, LRRFIP1, SF3B5, AIMP2, SBF1, RPL34, CAPZA2, UHRF1, FRYL, MCM5, RPL14, DDX50, TARDBP, RPS17, TXLNA, AP2M1, HMGB1, ZRANB2, SLC25A6, OLA1, RPS27, SPIN1, KIF2A, DCTN1, APEX1, HSPH1, RPL4, EIF5B, SRSF10, HSPA5, MYBBP1A, NAMPT, PCBP1, KIF2C, SLC25A1, IPO4, CLIC1, RPS23, EMD, RPL36, HSP90B1, RSRC1, DDX46, PHB1, GEMIN5, IMMT, GMPS

Column: 41467_2018_5646_MOESM3_ESM.xlsx-Supplementary_Data_1-Supplementary_Data_1_Summary_of_eEF1A_N-terminal_interactome_data_Related_to_Fig_1b
Caption: During our recent efforts to characterize methylation events on eEF**1**  Supplementary Data 1
Genes (636): MYO1C, TFCP2, HNRNPU, SUB1, SF3B3, SRP54, CSNK2B, C12orf43, MRTO4, VIM, FASN, PPIA, GPN1, RPS24, TRMT112, WBP11, AHSA1, EFTUD2, CWC22, RPS3, EIF4E2, WDR75, IARS1, TUBB4A, EEF2, NAF1, DDX18, RPL24, RPS15A, CALM1, EIF3F, GNL3, RPS7, PPIG, RNPS1, NOL11, PDCD2, NUP153, SNRNP200, MSI1, LUZP1, SLX9, XPO1, MAGED1, TUBB2A, CBS, SRSF5, CIRBP, ELAVL1, RPS17, HSP90AA1, RPS29, AFG2A, MMS19, RUVBL1, PNISR, ABCF2, AHNAK, RANGAP1, PPP2R1A, CCT5, SNRNP40, EIF3L, SRRM1, BCLAF1, HNRNPH3, KARS1, TRA2B, NUP93, SRRM2, GPATCH8, PRRC2A, NUP133, SRSF2, STIP1, SOX2, TMPO, PRPF8, PRRC2C, KANK1, PRPF6, UNC45A, UMPS, HSP90B1, GPC3, MB21D2, GALK1, CCT2, PES1, TPM1, KHSRP, RBBP6, DOCK7, TUBB2B, PUF60, RPL13, HNRNPL, RFC2, PSMC2, CSNK2A2, DDX41, DNAJB1, LUC7L2, RPS21, RPS27, MKLN1, KPNA1, NOL6, CASC3, ZC3H18, TUFM, PSMD1, STRAP, SSRP1, PSMC3, UBE2O, RPL5, AP3D1, YTHDF3, WDR43, H4C1, THOC1, TPP1, TUBB6, RPL29, EEF1E1, RPS25, SPTAN1, MAD2L1, NOP14, NUCLEOLIN, HEATR1, CAPRIN1, NOP2, EXOSC10, LMO7, RTF1, PFAS, DNAJC3, EIF3B, BRD2, DKC1, RPS13, MYO18A, MAT2A, PRPF40A, FXR1, PCBP2, CSNK1A1, RPL18A, RPL22, GCN1, ACAP1, RBBP5, NAP1L1, CCAR2, PPP1R12A, SRSF7, YWHAE, RPL22L1, DDX50, MKI67, RPS3A, PRMT5, CTSB, MLLT11, TOP1, GPC4, NAV1, RAN, HNRNPA0, CLASP2, DDX1, EIF3I, PCYT1A, PRMT1, LARS1, NAMPT, PSMD14, YWHAQ, USP7, KNOP1, TPM4, NONO, ANKHD1, MCM7, GAPDH, SFPQ, RPS2, DDX24, POLR2H, HNRNPR, PABPC1, CWC27, SF3A1, PABPN1, ECD, EEF1G, MTHFD1, PFDN2, SPART, RBM4, RBM26, ZRANB2, CLASRP, PCNA, SRSF3, RRP1B, AP3M1, CTR9, RPL15, ADAR, MYH14, HYOU1, MYO5A, METTL13, TCF25, RPL23A, PSMC5, DDX39A, CAPZA1, MYL12A, DDX54, RPL13A, RPL31, EIF4G1, SQSTM1, MYH9, RPS6, G3BP1, DDX52, BYSL, RABL6, GTPBP1, FARSB, SKP1, BRIX1, CCT3, NOB1, DHX9, EIF4G2, MYEF2, PTBP1, RPS12, RCN2, PSME3, HADHA, ZNF622, NIPSNAP2, SNW1, LTV1, COPA, SF3B1, GIGYF2, CAPZB, COPB1, THRAP3, DDX17, IGF2BP2, RPL21, GTPBP4, DNAJA2, NKAP, TPD52L2, YTHDF2, SYNCRIP, EPPK1, RPS19, ATP5F1A, LUC7L, EIF3E, RPL37, SON, RAVER1, RPL14, RPS11, RPL18, DNAJC7, DARS1, EIF3J, DPYSL2, U2AF2, RPL23, SRPK1, RACK1, CFL1, ALYREF, PPP1CB, RPS23, PCM1, ACIN1, IGF2BP1, CAD, RRP12, RPS8, QKI, IGBP1, RPL27A, SUPT16H, CAPZA2, XRCC6, PELO, SRSF1, MLLT1, SRSF11, HSPA9, SERBP1, RPS16, SAP18, IGF2BP3, DHX36, NCBP1, LRRC40, STAU1, AKAP8L, WDR82, RPL6, BCAS2, PSMC6, TARDBP, PAF1, LYAR, POP1, MAP7, H1-3, CORO1C, HADHB, YBX1, CPSF3, SMC4, HNRNPK, LEO1, POLR2B, RPL9, HCFC1, MAP7D3, EPB41L5, CCT6A, HSPD1, DHX30, GTF2F1, RBPMS, EIF4A3, PCBP1, RPL4, DCAF7, RPS28, EPRS1, MTHFD2, CCNL2, HSP90AB1, BRD4, ANKRD17, CIRSR, CHD4, TCP1, LARP1, PSMD3, CCT8, RPL11, HP1BP3, RPS15, GLYR1, NAP1L4, EIF4A1, UBR5, HSPA5, SART1, RPL12, ACTR1A, HNRNPF, CCDC137, HSBP1, YWHAB, RBBP4, PRPF19, SRP72, NOC4L, RPL8, SERPINH1, NPM1, HSPA8, EIF3M, ATXN2L, PSMD11, SSB, BOP1, CKAP5, HNRNPD, SF3B6, POLR2E, AIMP2, GRWD1, EIF3A, PHF8, EIF3D, AP3B1, RUVBL2, ZC3HAV1, NUDT21, RPLP0, GID8, TUBB4B, DDX21, MATR3, SRSF6, RBM25, AP3S1, PRKDC, SDF4, HDGFL2, GTF2I, PUM1, PLEC, RPL19, SURF6, EIF3G, ASH2L, FBL, ARK2N, LDHA, SAP30BP, RPL30, HNRNPA3, U2AF1, RPL7A, DDX46, PFKP, SDF2L1, POLR1A, IPO5, PPT1, UBTF, ARL6IP4, POLR1C, ILF3, ELOC, ZCCHC8, DNAJB11, RPS20, RALA, RSRC2, CCNT1, RP9, NHP2, RPS14, RBM14, RPS5, RBBP7, SF3B2, DPY30, RBM27, YWHAZ, ARMC6, ESF1, GPBP1, MYL6B, YBX3, DNAJA1, WDR26, HSPH1, VPS4A, TSR1, FIP1L1, H1-10, GTF3C3, LIMA1, RPL32, FXR2, RSL1D1, PPM1G, SKIC8, RPL38, ILF2, SCRIB, RBM3, CACTIN, MYBBP1A, RPL28, ERH, XAB2, TUBB, RRP15, RANBP9, HSPB1, IWS1, AFF4, WDR70, MPRIP, NOLC1, CPSF7, SNRPD2, RBM19, GTF2F2, CTPS1, H1-4, TCOF1, MYO1E, XRN2, CHD9, SRP68, RPL7, HNRNPDL, RBM39, PWP1, GANAB, RPL10A, DDX47, MCM4, HNRNPM, CEP43, ATP5F1B, PSMC4, HNRNPA2B1, HK2, ZC3H7A, HNRNPAB, RPL36, PHGDH, PHF6, RPL35A, SPTBN1, TPM3, SRSF10, U2SURP, UBAP2L, KPNB1, GNAI2, POLR1E, RPL26, DDX23, TUBA4A, MSH2, ELL, DYNLRB1, DYNC1I2, G3BP2, GNAI3, PSMD2, PARK7, DYNC1H1, SRP14, RPSA, SRSF9, PSMD13, HNRNPH1, ELOB, ALDH1B1, PPFIBP1, LRRC59, PRDX1, MYH10, RPL35, NOP58, SDC2, NTPCR, H1-2, PLK1, YWHAG, ADD1, TRIM28, LDHB, CDC73, RBM10, NUBP2, RANBP2, CDC37, TUBB3, RPL3, ENY2, MYO6, PPP6C, HNRNPUL1, GPRASP2, AFF1, CHERP, RPL10, NOP56, CDK11B, RPS9, PABPC4, GPC1, DHX15, MAP7D1, LUC7L3, DDX56, HDAC2, XRCC5, KPNA3, MTREX, TCEA1, RPLP2, SMN1, MYO1B, BAG2, DHX16, HNRNPC, DDX5, CDK1, ENO1, RPL37A, EIF3H, RPS27L, RPL34, EIF3K, CHD8, MYL6, CPSF6, RPL36AL, EBNA1BP2, YWHAH, CDC5L, PKM, ARCN1, RTCB, KPNA2, PNN, AP3M2, FARSA, RPL27, RAI14, GNB1, TMOD3, OGT, CCT7, PSMC1, CSE1L, CDK9, CPSF2, SRRT, POF1B, EIF4E, DNAJC9, RPS18, NAT10, CCT4
